Gene lists read by software from the paper's tables and supplementary files (Rummagene). Names were converted to human gene symbols, whatever the organism studied; row order is not kept.

Genes (10): ALOX15 AMBN AMELX DEFB1 ENAM KLK4 LTF MMP20 TFIP11 TUFT1
Column: v1.xml-Table_1-Gene

Paper: PMC4376372
